Source: Rummagene, which extracts columns of genes from supplementary tables. Genes are given as human symbols even where the study used another organism, and not in the table's order.

Genes (1161): KCNK15, ATP5MF, PUS7L, COX11, ZNF865, ZNF518A, EDRF1, ZNF808, HOXB5, SLC26A2, SCAND1, ERCC8, PI15, NFXL1, RPS28, SLC35A1, ZNF417, WDR86, ZNF136, VBP1, TWSG1, GATA3, RPAIN, ZNF12, RPL37, PYCARD, USF2, MAP1S, EEIG2, CRYBG3, ACTR6, CD69, ZKSCAN8, HERC3, ATP7A, CPTP, SFT2D2, FTH1, CMTR2, CMIP, PPTC7, HLA-DQB2, FAS, CHRDL1, ZNF529, COXFA4L2, ABRACL, EXOC6B, ZNHIT2, CCNT2, FGF2, SMAD6, H2AZ1, BTLA, RPS18, CIAPIN1, H1-10, TTBK2, ATXN2, SCN9A, ARMCX4, NEK7, FOXP3, UGCG, USP15, SLC35F5, ZNF800, CENPK, CD36, SELENOF, SPOPL, PLOD2, HMGCS1, ZNF296, PRR15, ZNF700, ZFPM1, MIDN, TMEM160, COQ3, STK38L, NBDY, IKZF2, ZNF799, WDR11, ITGA1, MME, CAMSAP2, CSNK2B, HINT3, ACAP2, CREBZF, TXNDC16, ZNF254, CCNT1, TYROBP, B3GALT5, SOCS1, ZNF567, HLA-G, MAP4K3, DMTF1, ATN1, NSRP1, CENPQ, THAP2, SPPL2A, CLC, IBTK, MSANTD4, FBN1, PPP1R16A, FOXN2, TBC1D4, E2F5, CMTM4, SS18L2, EED, PHTF2, YOD1, LIAT1, RCBTB2, GTF2H3, ZNF770, NDUFS8, ASPN, COQ10B, AGR3, TET2, CTSS, POLR2G, SH2B2, PCNX4, PEMT, KLF2, MSH2, NDFIP2, RBM18, RAPGEF6, TPGS1, ZFC3H1, ZMYM5, METTL25, FBXO30, RPS27A, LRRC26, UFL1, HECTD2, HAUS6, CAPN7, N4BP2L2, DCLRE1A, LAMTOR4, EHD2, PEX2, ASCL2, DYNLL2, TLCD2, TFEC, ECT2, CTNNAL1, GDF15, TSLIG3B, CD3E, VPS54, CHM, RRAS, LAMTOR3, TMBIM4, KIAA1586, ODF2L, TECR, FAM13B, NXT2, FAAP20, RORA, ACADM, VPS13A, ALKBH7, LGR5, LANCL1, HAT1, ATP5F1D, CBX4, PRSS16, ATP5MK, DCAF17, ADAMTS12, ZNF92, NR2C2, CDK1, MOSPD3, SLC7A11, RBM12B, FKBP2, CLCN3, IGF2, RNFT1, RPL39, ARHGAP5, SYPL1, AZIN1, C1orf35, HMGCR, RPL17, IL15, RAD51AP1, YPEL3, SOD3, SOX12, ARL5B, POLI, CTU1, ALG10, PLEKHG4, HSBP1L1, SLF1, GPN3, STARD4, UHMK1, PODNL1, RBMX2, CETN3, TIMM17A, PLEKHA2, HSPE1, SPIN3, IFI27, ZNF761, TMEM106B, DNAJB14, RCN3, KYAT3, TMEM208, CCNG1, ZBTB45, VGF, RCBTB1, MICU3, RANBP6, TP53INP1, FANCL, TRAPPC8, USP37, TRPC1, TMEM64, PFDN4, ZBTB7A, EDIL3, IL4I1, UBA6, LRFN4, GRIN2D, NCKAP1, TWIST2, NDUFB6, ARL6, BTF3L4, SMAD4, OSGIN2, AP1AR, TRAPPC13, XKRX, TRPM7, JRKL, SLCO1B3, XRN1, PSMA2, LRRC40, CARM1, TM2D3, MGAT4A, TOX2, RPE, OST4, NAMPT, POLR2J, TNFRSF10B, NBEA, PNPLA8, VWA1, MDH1, GLMN, ZNF780B, YIPF4, TBX2, ALG5, FBRSL1, COX16, RPL38, ADH5, FASTKD1, DENND1B, ACTN4, NDUFA3, BGN, NUDT3, TLR6, G2E3, ZDHHC20, PPAT, ABCA6, ESM1, ACTR2, ABHD14A, CRTC1, DCPH1, CRIP2, UTRN, SYCE1L, CACNA2D1, SULT1B1, SS18L1, RPL36AL, LTN1, TBCEL, USP45, SH3BGRL3, PBK, ABCB10, ZDHHC17, REXO1, MMADHC, ZNF579, CITED4, CAPZA2, CXCR3, ZNF680, PRKD3, FEM1B, LRP3, RFK, BTAF1, DDX60, GULP1, PI4K2B, COMTD1, PPP1R13L, COPS2, GTF2A1, SPTSSA, GUCY1A2, CLPP, PTMS, SNX10, ATAD2, CEP83, ZNF844, TMTC1, CKS2, B3GNT5, TMEM68, PTRHD1, EEF1E1, KDM6A, TAF3, SLX9, GIMAP2, HOXA3, SLC2A4RG, SLC5A3, CD248, MIF, OSTM1, PLS3, CCR10, LYPLA1, ZNF117, POLR2M, IPO7, CKMT1B, CHORDC1, NDUFS6, DCTN5, TMEM67, ABHD17B, LMBRD2, SPRR2A, CLHC1, RMI1, REX1BD, ZNF267, TPSB2, CGGBP1, ABRAXAS1, RNF139, IDUA, SPATC1L, ESCO2, ARL16, HNRNPU, RPS10, EXOC5, REV3L, C9orf72, UQCRHL, MLF1, CHMP2B, MAP4K5, TOGARAM1, CARF, ATR, LYAR, FAM135A, ALG10B, CYLD, LRRC31, MED21, HOXA9, CCDC92, NDUFA1, NUP54, IFI6, H2AX, TRNT1, LACC1, SLC30A5, TAOK1, PLSCR4, PTGS2, MTX3, NUP160, CUL5, SAMTOR, GPS2, NBEAL1, PFN1, RRM2B, SPRED1, NIPAL1, MED17, MYPOP, B4GALT6, ZNF266, MOB1B, PI3, PMF1, FN3K, CD46, ZGRF1, NDUFB10, PPP1R14A, SCML1, KCTD3, GDA, ADCY7, ITGB6, PIGN, ADRA2C, TMEM170B, CHMP3, ESPN, TMEM167A, NHLRC2, RAD21, MIB2, CCL5, PPDPF, PCMTD2, MAD2L1, RCHY1, SNX13, RAB5IF, PCSK1N, CDK17, UHRF2, ANAPC4, TBC1D12, EFCAB7, DLGAP5, TAF1B, SLC2A13, ZNF414, AKT1S1, OTUD6B, ANKRD46, SEC16B, HBB, ZNF580, UBE2M, PTAR1, ARHGDIA, CERT1, NUTF2, FIBCD1, BLOC1S2, HACL2, NPIPB3, ZNF354B, CDK2AP2, APOE, MACF1, IGLL5, PKD2, ZNF787, TASOR2, CCNE2, PIGK, MIS18BP1, IPO11, FAR1, KDELR1, GOLT1B, SPAG9, ZNF593, POLR2I, MUC2, USP33, SMAD5, PANK3, HBA2, MZT2A, ZNF146, PRDX3, PDE5A, ATP8A1, TEAD1, CCDC126, ATP5F1E, SMG1, TRAPPC5, FAM199X, BCL3, SLC4A7, PAQR3, COPB1, TMF1, CHCHD10, LYST, LMTK3, PRR7, ZNF84, RGS18, ACOT1, CITED2, ITGB8, ECM2, PAXBP1, CPOX, HBA1, ZMYM2, CALCRL, ADAT3, TTC39B, S100A6, NUDT14, TMEM267, NT5C3A, KBTBD8, CEP170, MT2A, FIZ1, KHSRP, POU2F2, BCAM, DOP1A, JUNB, BLTP1, SLC4A1, HSPB1, UBALD2, ZDHHC21, OTULIN, RFXAP, PRKAB2, FKBP14, GOLGA8A, CASD1, ABHD17A, UTP18, CD74, PDLIM7, ZNF780A, HSPB6, KITLG, NSF, RPS12, GPR174, HOXC4, HCFC1R1, MOSPD1, ZNF678, JAK2, LCN2, TPSAB1, MFSD8, GRAMD1C, MZT2B, SAMD9L, COA7, ITPRID2, PARPBP, ZNF816, PSMD10, ATF2, TMEM65, ZNF432, COX7C, PRICKLE3, INAFM1, VCAM1, UEVLD, CFD, ZNF24, ZNF280D, ARL2, VPS13C, TGFB1, DMXL2, ZNF703, DNPH1, KGD4, CDKN2A, UBE2D1, DYNC2LI1, SELE, TGDS, NAB1, SEPSECS, IFT80, C2CD4B, TCF7L1, CEP85L, SPARCL1, RASIP1, SMIM24, MSI1, TMEM100, SLC40A1, C1GALT1, PKHD1L1, SAFB2, UBE2S, KLHL9, MRPS23, RPL31, ZNF501, MZT1, SLC39A4, LOXL1, SDHD, SCYL2, LYPD8, RNF126, UBE2W, GOLGA8B, TNKS2, LIME1, TMEM47, KCTD9, PFKFB2, FAM76B, ATP6AP2, LRFN3, CLDN3, RPS17, ZDBF2, GSKIP, ZNF219, FAM91A1, IFT70A, DNAJC4, SSR4, SCP2, TRIM22, PPIP5K2, NEU3, AMN, PABPC3, NFKBIZ, NDUFA9, GET1, CPNE8, ZNF654, DYNLRB1, EDF1, PDRG1, APAF1, LRRK2, IRF2BP1, FRYL, SEMA4F, SLC39A10, TDRP, WDR5B, ZNF439, CCP110, CYB5R4, ARHGEF38, FPGT, ZNF559, MTHFD2, CD7, NRGN, RHOD, RELCH, ZNF420, SCAND3, RICTOR, OGA, RAB23, TBC1D8B, ZNF628, RSRP1, MRPL4, MRE11, ACAD8, ANKRD9, TFRC, OGT, RIC1, RIPOR3, GLS, VPS13B, ARL6IP6, BICRA, CREBRF, SDR42E1, MIB1, CXCL10, CDKN1C, LCA5, PTGDS, ATP10D, KLRB1, CRISPLD1, AGL, IL32, TMEM181, GXYLT1, PAK4, NECTIN3, CMTM6, GALNT7, DUSP23, MAPK14, ARL4A, SOCS4, KATNBL1, UBALD1, PYY, SAMD13, HCFC2, BBLN, BSCL2, LSP1, MYNN, NMD3, PHLDB2, ARID3A, CPLX1, GJA1, LPL, PJA2, GMFB, DNA2, SAMD10, AASDHPPT, NME4, RPRD1A, SLC19A2, EXOSC7, SLF2, PLEKHA1, WRN, RPL22L1, SCN7A, CHD9, PNPLA2, LYSMD3, MTMR6, LPAR6, PCMTD1, CAND1, TAF10, TNPO1, CHML, ATP11C, HOXA7, SOX18, DCP2, HIC1, SPG11, SPI1, WASHC4, PGM3, SORBS3, C10orf95, MRPL41, TTC5, OSBPL8, SCAF1, SLC25A40, MPHOSPH8, CPEB2, TMX3, CCNC, ACBD5, NBN, SPIN4, SRM, GPRIN3, SMARCAD1, NDUFAF3, RPS26, CROT, CEP350, SELENOM, CCDC85B, TGFBR1, PIN1, HIPK3, MSX1, LRRC70, ITGAV, VPS50, BCL11A, ANKRD28, ATG4C, RFX3, HEATR5A, LY75, ZNF124, SLC25A30, RBM45, TRIM23, MYSM1, TMX1, RNF19A, MFSD1, DPY19L4, TMTC3, HMGA1, SRRM1, ATP6V1A, G6PD, CEBPD, HNF4G, CCDC124, EDEM3, COMMD8, ZNF154, ZNF75D, PABPN1, IL33, PHLDA2, INSIG2, ZNF215, LCOR, MAB21L3, EIF4EBP1, LY96, ITM2A, PAN3, SLC2A9, BBS10, IMMP1L, TRIM56, C21orf91, MRPL57, TMED1, GPR15, LRP6, CACNA1A, BIRC2, TLR4, TIA1, RNF208, ATM, MTA1, NFIC, CDC42EP1, CCL20, CLEC4A, CCNG2, ABCA8, NICN1, LRFN1, MAN2A1, ZNF670, ZNF322, RIMOC1, FRRS1, RFC3, VGLL3, RAMP2, TFAM, CYBA, NT5DC1, EPHX1, CHSY1, ZNF362, PITX1, FBXL15, CST3, ZNF443, SESN3, FCHO2, HPGD, ATAD2B, TRIR, SLC25A46, CNIH1, PHOSPHO2, LIFR, EXOC3L2, PTGFR, AKAP11, H2BC11, NAP1L3, NCR3LG1, STXBP3, COL5A2, TTC14, ATP13A3, NME1, FRK, ANKRD13B, URAD, PRKACA, LZTFL1, ABCA5, SLC38A2, PRRX2, ARFGEF2, ETNK1, PTBP3, NFIX, TTC33, PRAF2, ZNF558, ZNF385A, DDA1, ANKRD11, ACTB, AMY2B, CLPTM1, HES4, FSD1L, RPL28, CEP44, MATN3, PHGR1, BRD4, MUC3A, BRWD1, RAVER1, INSL5, RNF138, SNX14, TVP23B, SSBP4, DGKH, SF3A2, GCA, SCARF2, KLHL28, EPN1, SF3B1, KCTD7, LARP4, PIKFYVE, RPS15, SSC5D, PMAIP1, TGFB1I1, ESD, ALAS2, RFX1, TAC1, ADCY6, CHUK, DPM3, ZNF441, SST, NRIP1, SKIC8, OCEL1, RPS11, RPSA2, PLA2G4A, ANAPC11, MGAM2, GFM1, MANEA, ERI2, CLIP3, MIS12, NPW, RAD23A, CGRRF1, PPA2, REEP6, ATP6V0C, RGS1, CDC50A, RNF14, GPX4, METTL4, HS2ST1, RANBP1, HAUS3, JOSD2, CLDN12, TMEM135, PLN, LSR, GPATCH2L, HOXD9, KLHL15, LACTB2, MED25, OSTC, SUCO, DPY19L3, METTL26, LUC7L2, ZNF451, F8A1, RABAC1, ZBTB41, RARRES2, BMI1, PHF6, JSRP1, PRR12, S100A4, RMDN2, SSX2IP, EXTL2, ELP2, ZNF26, FAM110A, UBR3, NEDD1, MTBP, CXCL6, KCTD13, VSTM2L, SGO2, ZC3H13, TTC32, PGAP1, BACH1, HLTF, SEZ6L2, PRKACB, CD164, IER5L, TLCD4, IREB2, CD109, ANKHD1, SYTL5, TNFAIP6, DRAP1, COL1A1, TDO2, RAB27B, RAB11B, DDI2, LDOC1, SUMO1, HS6ST2, TMED7, MMP24OS, MIER3, ZNF14, C6orf62, TSPAN2, HECTD1, MIPOL1, HOXB8, LNPEP, ARHGAP19, FSCN1, RPS6KA3, IL6ST, CREB3L1, LRRC4B, ELMOD2, NICOL1, IFITM3, DYNC2H1, ZC3H12C, SLC16A7, EMC6, FXYD5, KNOP1, EFNA2, OXR1, TAPBP, FNDC3A, MFAP3, ZNF273, DCXR, DMXL1, CEBPB, PTPRCAP, MED13, VEGFB, SMIM14, EVA1B, ZNF358, CAVIN3, C2CD5, CPLANE1, SMIM30, ZBED6, HARS2, PPP1R9B, GPBP1, B3GNT7, PIBF1, ZNF503, FOSL1, POLK, NUP85, CALM2, RTL8A, TMEM14A, MON2, G0S2, NUF2, YAP1, MDK, HMGN4, ZFYVE16, EEF1AKMT2, DNAJB4, CCL22, TBC1D2B, ABCA1, RDH14, CCR2, C1GALT1C1, GAL, TLNRD1, N4BP2, RASA2, NUDT12, FKTN, SUCLA2, TRIAP1, INHBA, SACS, ZNF575, SENP7, STXBP5, MORC3, SAP25, CRACR2A, DCK, ANGPT1, SCOC, CTXN1, TBCA, BLTP3A, WDR35, JUND, SNX16
Column: gi-2019-17-3-e32-supple3.xlsx-DEG_X36115646_2nd-Unnamed_0
Caption: ****  Differentially expressed genes from sample 2

Genes (1503): PTGFR, SMAD5, SDE2, FCHO2, SRSF7, NPAT, CD74, CCDC126, MISO1, CROT, CMIP, COMTD1, MLF1, PPP1R13L, NR1D2, SACM1L, RGS1, UHMK1, CIDEB, LTN1, SOCS4, MOSPD1, NAE1, ZNF117, LYPD8, ERLEC1, PYCARD, ZWILCH, UQCRHL, RPS17, ZNF296, ARID3A, TAF1B, CEACAM18, FKTN, SERPING1, POLK, SLC30A5, OCIAD1, RPL28, CASP8AP2, FKBP3, PNPLA2, SMIM31, DGKH, IFI6, SSBP4, MRPL50, CCDC18, ZDHHC2, CPEB2, RPS12, NDUFA1, CNIH1, KLHL28, UEVLD, RSRP1, PKN2, CBX3, MIS12, IER3IP1, MAP1S, RAD23A, UBE2W, ABRAXAS1, C17orf75, PAQR3, RBPMS, UFL1, RILP, RORA, KLF2, CMTR2, KRR1, PDE5A, C1orf35, SDHD, HINT3, FRYL, ZNF580, NMD3, FANCB, GNA13, BBS10, HIBCH, ZNF865, LZTFL1, PFKFB2, PBK, SLC6A14, ANP32E, HERC4, SLC39A10, SNX10, ACTB, TRNT1, TMEM52, HBP1, ZNF700, CCL20, MS4A4A, GNAI1, IL33, PEX11B, L1TD1, IL4I1, BIVM, ZFP30, CTDSPL2, GAL, P2RY1, RPSA2, ADCY7, RPA3, ZNF430, LDOC1, ATP6V0C, REX1BD, RIOK3, ATG4C, CRIP2, TPSAB1, RNGTT, ZNF267, GTF2H3, PERP, ATP11C, COPS5, DNAJB14, GNAI3, DDA1, KHSRP, BTAF1, ENPP4, ARHGAP19, ZNF780A, SOX18, BCL3, FIZ1, HEATR5A, GIMAP2, LPGAT1, C21orf91, GPR15, BBLN, KGD4, ZNF26, CDA, RAD21, TRMT11, RNF138, GSTO1, RPS6KA6, SMCHD1, TASOR2, LRP12, YOD1, FAM222B, PI4K2B, ATP13A3, SMARCAD1, LARP4, SELENOF, LRIF1, COG6, MTBP, FAM13B, WDR36, CEP44, CLIC3, AKAP11, ZNF487, SPAG9, POLR2I, CLPP, NECTIN3, TAF3, ZBTB41, SLC40A1, ZNF358, KRIT1, DTWD1, KBTBD8, RNFT1, COPS9, TTC32, PJA2, CKS2, RPL22L1, AGR3, KCTD9, CALCRL, CEP170, DESI2, ZNF670, CD226, IL7, PITX1, PHLDA2, PMF1, ARHGAP11A, SHARPIN, PRDX3, FASTKD1, C1orf54, FSIP2, MRPL42, IFT56, MFSD1, DMTF1, CAAP1, MFSD8, USP15, ARHGDIA, NFXL1, NICOL1, RPS18, HMGCR, SGO2, ADD3, TSLIG3B, C1QB, KRCC1, ZNF451, MIF, RPS11, LUC7L2, OIP5, ZNF75D, CST3, OSBPL8, TIMM17A, RAPGEF6, TMEM106B, ATP11B, ZDHHC1, KLRC1, ZNF681, KPNA5, GRAMD1C, ITGB8, TSPAN2, ZDHHC20, RAB5IF, WDR89, PLEKHF2, TMEM208, CHML, CAPNS1, AZI2, PUS7L, SDCBP, ZNF84, COPS2, NUP54, MYNN, USF2, ZNF443, ARL5A, LYPLA1, CASP3, KATNBL1, TMEM65, RRM2B, GALNT7, CLIP4, NDUFS4, DMAC2L, JSRP1, INIP, ZNF718, ADH5, C2CD4B, IREB2, SSB, PPP1R21, ZNF146, RWDD3, DEPDC1, TMEM60, UTP15, PTBP3, NFIC, NME1, RTL8A, ACBD5, DEGS2, IBTK, COQ3, LBHD1, SINHCAF, ABHD17B, NAPEPLD, HPCA, ACADM, EREG, ATL2, FBN1, CHST1, MAD2L1, CLCN3, ANXA1, ZC3H18, STXBP3, BIRC3, DCUN1D4, ATP6V1C1, GUCY1A2, FAR1, EDF1, AASDHPPT, LYPLAL1, MMADHC, TBC1D23, NAMPT, PFN1, TTC5, VEGFB, MMP24OS, MED7, ASPM, UBE2E1, TGFB1, ZNF503, GLMN, PKD2, TAF1A, UBA6, SMC5, BDP1, ASPN, PDK4, ABRACL, BLTP1, ZSCAN12, ESD, PGK1, COL1A1, NDUFA9, MIS18BP1, MZT2A, NR1D1, MKLN1, TAF10, CLIC4, FAM110A, SEC24A, PLGRKT, CDK17, JRKL, ARMCX4, CCNT1, ZNF24, PI3, RNASE4, ADSS2, SENP6, RCN2, ZNF367, RCHY1, SUZ12, CENPE, N4BP2L2, PNPLA8, TMEM161B, NPW, SMIM30, PIP5K1C, ODF2L, ACAD8, CNOT8, DMXL1, ZGRF1, DLGAP5, ABCD3, ZNF579, MARCHF7, PPP1R14A, TNFRSF17, GIPC2, TRAPPC8, PHYH, REV3L, ABHD13, MYPOP, LRP6, SCFD1, GSK3A, SLC12A2, TAOK1, SOCS1, S100A6, GIN1, LMBRD2, H2AX, RRN3, RUNX3, PDRG1, PTPN18, COX7C, TRIR, TDO2, ZG16B, CDK1, ZBTB45, ENDOG, SUMO1, CCDC92, BCAM, EDIL3, CYGB, HBA2, MTHFD2, SGF29, MSH2, CLDN12, NUDCD1, SASS6, GON7, SYTL5, LIG4, SAMD13, TGFBR1, SPIN4, ABCD1, PML, DNAJB9, FBRSL1, MMRN1, APAF1, SLC19A2, ZC3H12C, ODR4, NXT2, TSPAN6, COPB1, TMEM126B, AMN, E2F5, TMED1, TFB2M, GCFC2, TRIM23, HOXA7, ZNF558, CHD9, IFITM3, MMD, RNF19A, HELLS, NHERF2, SS18L1, TNKS2, VBP1, FKBP14, PDF, HAUS3, OSTM1, TXNDC9, TMEM267, CTU1, CLP1, CKMT1A, PIGN, RIF1, UBC, ZBTB7A, ACTR6, PGM3, FASTKD3, TMEM47, GRIN2D, AREG, CMTM6, RPL31, CD7, PMAIP1, ZNF787, TBL1XR1, IARS2, SAMTOR, MRE11, PRPF39, CPOX, COQ10B, ZNF527, IGF2, CETN3, CASD1, SUCLA2, USP46, CIP2A, INAFM1, TWF1, RANBP6, PDLIM7, DCP2, FPGT, FSD1L, CERT1, IDUA, SLC25A46, LY96, FN3K, CDKN2A, CPLX1, ARHGAP29, MFN1, C1GALT1C1, LSM11, ZMYM5, DPM3, MGAT4A, G6PD, C1QL1, GPR137, CEP97, CCL22, SPOPL, ZNF703, ATP8A1, ASCL2, MRPL13, PUM2, ZNF799, ZNF593, GJA1, NEK7, LNPEP, TMEM68, ZNF441, SLC35A3, NUP35, C3orf52, RAVER1, EDRF1, HECTD1, MIER3, ALG6, GRSF1, ERO1B, PRMT3, SPEF2, ZDHHC21, SMIM13, FAM199X, NOC4L, HYCC1, SLC4A7, RIC1, ITPRID2, PRR12, PSMD10, RPL39, B4GALT6, EFNA3, SELENOI, VMA22, GEN1, GPAM, HS2ST1, PLA2G10, ATP8B4, ZNF414, PSMA2, RCBTB1, LIAT1, ANKRD13C, PIBF1, HMMR, TFRC, SMIM14, MT2A, ZNF14, ZBTB6, DCK, BRWD1, RPS27A, TBCEL, CDHR5, OCEL1, CYP2W1, CLEC4A, POGLUT1, TRAPPC1, PLA2G12B, ABHD3, VPS13C, C9orf72, MZT1, LYST, LSM5, CHMP2B, CGRRF1, SNX16, DYNC2LI1, SLC2A4RG, UNC50, DENND1B, CRIP1, YIPF4, RPAP2, USP45, USP53, CCDC196, OST4, LBR, SEPSECS, FOXN2, DPY19L4, ZNF181, DKK1, ARL15, ZNF680, CBR4, POC1B, SSC5D, GDF15, ZNF529, CFD, UGT2B7, NUDT14, PTGDS, ATM, AIMP1, ABCA1, SNRPA, IPMK, RNF11, KLHL24, DNAJC25, UBE2S, PPP1R2, TMF1, WASHC4, CEP350, COMMD8, DRAP1, RPL37, ZNF736, RFK, CKMT1B, MUC3A, ADAT3, PANK3, ARMCX3, HFE, ANKRD46, DPH6, FKBP2, EEF1AKMT2, CEP70, RBM45, RBM18, LRRC26, SH3BGRL3, CENPU, GLS, SYN1, PRELP, TAPBP, RIMOC1, CHPT1, FOXP3, MTAP, CD36, PTPRCAP, ZNF254, POLI, CCNC, GRINA, CD46, BIRC2, CCNG1, PGGT1B, CXCL6, ANKRD11, HOXA9, MSMO1, TOGARAM1, RMDN2, C5orf24, PCGF2, NBEA, CHST13, PLEKHA2, CHRDL1, CREBRF, RPS15, DMXL2, NACA2, CMTM4, EEIG2, NDUFB6, UBE2M, CSNK2B, JAK2, MAB21L3, TPGS1, CD79A, MREG, ARL8B, CHM, ZNF888, TMEM182, MAN2A1, C1D, MDH1, CEP83, NDFIP2, ARL5B, SKIC8, SF3A2, SORBS3, ZC3H3, SOD3, ZDBF2, CXCL10, NAB1, SLF1, CCNG2, PIKFYVE, TMEM168, NDUFS6, SLC18A2, ALG5, IMPACT, INTU, CTXN1, KCTD3, ATP5F1D, CLC, MYSM1, SENP7, OTX1, GNB4, ZNF770, EEF1E1, NACC1, TFEC, ZBED6, PABPC1, RDH14, MTX3, OSTC, PRKCSH, XRN1, KLRB1, PALS1, TFAP4, VGLL3, CCPG1, RAB3A, SPCS3, CEBPZ, STXBP5, PCSK1N, PPBP, COXFA4L2, LIFR, SGMS2, TMEM9B, RAMP2, LCORL, ANAPC4, MICU2, CENPK, C1GALT1, RP2, NFKBIZ, CGGBP1, GPR180, CCDC102B, SPATC1L, DBT, NFYB, DOP1A, MACIR, CYB5R4, DHX36, DDX54, UGCG, CLK1, RNF126, MIER1, RPL17, ADGRG6, LRFN3, TBC1D8B, DYNLRB1, PCGF6, SLC25A40, FNDC3A, RPS7, TMED7, SERINC1, PLK4, CPTP, SFT2D1, HCFC1, KLHL9, SPRR1A, SLC25A23, FXYD5, ZNF354A, POLR2G, F8A1, THAP9, GTF2H2, LMTK3, TLCD4, EED, ATP5MK, CAND1, SEC16B, SCP2, EAF2, COX11, LRRC31, CD47, HES4, CAPZA2, ANKRD9, MUC6, EN1, CITED4, ATPSCKMT, PRKACB, CMPK1, BLOC1S2, MBTPS2, FAM169A, PTGES3, ZNF638, USP1, CREB3L1, ZCCHC10, TIA1, UHRF2, B3GNT7, TNFRSF10B, TMTC3, ANKHD1, HDAC9, TMEM123, PIGK, RECQL, TTK, PRDX4, MRPS23, ZMYM1, ZFP36, RPS6KA3, MCL1, CD164, DNAJB4, DCAF17, NUDT12, CLN5, MAP3K2, SLC35A1, TMEM64, CARM1, ALG10B, HAUS1, PPP1R9B, PLA2G4A, LTV1, ATAD2, TCF7L1, ZNF559, FAS, ATN1, TTC33, NIPAL1, REXO1, NARS2, NOC3L, RNF14, AJM1, HMGA1, SLC38A2, ECT2, FOXP4, SEZ6L2, TCIM, CNFN, GABPA, N4BP2, ZNF761, TNPO1, CCDC138, ZNF385A, ARL16, RGPD4, SLX9, RB1CC1, SPTSSA, CD3E, DEFA6, SAMD9L, CSGALNACT2, RABGGTB, ZNF432, CDC37L1, CLIP3, SCML1, RTKN2, CUL5, PAN3, TMTC1, GOLGA8A, PLOD2, CRLS1, HLTF, PCMTD1, EFCAB7, DUSP23, SLC25A36, WRN, DCLRE1A, LY75, ESPN, VCPKMT, SNX4, MACF1, ADGRL4, BCL2L15, HAT1, SCAMP1, PABIR2, SHPRH, CLPTM1, GMFB, S100A4, AP4E1, ZNF800, POLR2M, FNDC10, PRICKLE3, TWSG1, NBDY, BET1, SNX14, CDKN2AIP, LACTB2, ITGAV, WFDC2, LUM, SLC38A6, PTMS, TMEM14A, TRIAP1, CCDC124, TRMT13, EHD2, PI15, JUNB, IVNS1ABP, SLC26A2, ABCA5, IMMP1L, SMIM24, PHF6, CHCHD10, WIPF3, ARL6IP6, TM2D3, PRR36, ARL2, RICTOR, PCMTD2, SRM, CBX4, LANCL1, IER5L, SNRPE, RPL18A, SPRED1, PRKAA1, MPHOSPH6, FGF2, CXCL11, ZNF493, CHIC1, SMC6, FTH1, SH2B2, MUC2, ZNF816, YTHDC2, NDUFA3, RFC3, MED25, THEMIS, ZUP1, UGT2A3, RHOD, PGAP1, UTP18, MYL9, C2orf69, NFIX, HSPB6, SCAND1, HMGCS1, PSMD14, SULT1B1, USP33, PLSCR4, ABCB10, HOOK1, GPATCH2L, RPS26, GSTA4, AIDA, SELENOK, ACSL4, ZNF12, NUDT3, DNAJC4, TGFB1I1, SNX13, SRP9, SGPP1, MANEA, MED21, CNOT3, REP15, METTL26, RMI1, PMS1, MOSPD3, HOXB8, MRPL41, CST1, TMBIM4, OTULIN, PLS3, ARHGAP5, GOLT1B, ZNF518A, PHLDB2, THAP5, WDR5B, CAMSAP3, RGS18, PCNP, TMEM128, MCTS1, PTRHD1, TMEM87B, LSR, CYLD, TGDS, CLDN8, MADCAM1, TLNRD1, SLC35F5, ABCD2, POLR2J, CCDC85B, MBTD1, ZNF268, CENPQ, DCPH1, RSL24D1, ACAP2, SKIC3, LCN2, TRPM7, SLC5A3, DEGS1, ZNF124, YPEL3, EIF4EBP1, ZNF280D, NT5DC1, OSGIN2, TVP23B, INSIG2, TRAM1, GNG11, SERINC2, AGL, NT5C3A, CYBA, NPRL3, TAF13, MOB1B, HCFC1R1, CCNT2, IGLL5, TRUB1, SESN3, RLIG1, KLHL7, SMG1, NDUFA5, SCN7A, FHL3, VGF, EXOSC7, ZMYM2, SAFB2, HARS2, YAP1, BGN, PPAT, ATAD5, NBEAL1, ZNF362, IFI27, SLC25A17, DNPH1, FAM91A1, TECR, SNRNP70, CALM2, FANCM, GXYLT1, TYROBP, CD58, ZNF675, AKT1S1, CRTC1, IRF2BP1, SH3BGRL, ZNF10, SELENOM, LPAR6, DNAJC10, EDEM3, ATG5, BCAS2, RIDA, ZFPM1, TMX1, G2E3, COX16, MRPL1, FXYD1, NME4, DDX60, SYPL1, CAVIN3, ALG10, RNF208, DYNLT1, TAC1, CD248, TLCD2, RBM12B, CCT2, ACVR1C, ANAPC11, EVA1B, MIB2, CRYBG3, PSMA3, ZNF302, RPE, RB1, CHURC1, AASDH, ATR, SLC35A5, DNA2, USP2, CTSS, ATP6V1A, ATXN10, HECTD2, SCOC, LAMTOR3, ATP6AP2, IL15, RASA2, MME, ZNF780B, DCXR, FSCN1, HIC1, NCOR2, CLDN3, COA7, MFAP3, STX19, HIPK3, SFT2D2, CRBN, LRRC40, NUTF2, IFT80, CPEB4, PLEKHA1, PCNX4, B3GNT2, PAK4, NSUN3, ATOSA, INTS2, PLN, AP1AR, PTGS2, TP53INP1, FAM76B, SUCO, RGS13, UBALD2, ZMAT1, CXCR6, LSP1, DNAAF2, BACH1, IPO11, EPHX1, TIPIN, HSPE1, PTAR1, MON2, S100P, TOX2, METTL25, MIGA1, RAB27B, GULP1, H2AZ1, SLC2A13, PEX2, C6orf62, ASPH, SSX2IP, ACTR2, SART1, SPPL2A, ECM2, UBALD1, SST, C1orf162, RESF1, SPRR1B, CITED2, MRPL33, CDC42EP1, RPRD1A, ZC3H13, VPS50, B3GNT5, RPL36AL, ZFYVE16, BLOC1S6, REEP6, NEDD1, ATP5F1E, FBXO30, PRIMPOL, ZNF354B, ZNF678, RPS28, UBE2D1, CRY1, LRRK2, LY6E, TM9SF3, CD69, TBC1D12, RPS10, MTMR6, ARFGEF2, ERCC8, BMI1, TMEM167B, STARD4, MRPL19, CAPN7, PIGW, ZNF273, XPO1, ATP5MC3, RAP2C, MAP4K3, TRAPPC13, SRSF3, PPTC7, METTL27, NIPSNAP3A, PIK3C2A, TMEM135, MZT2B, HMGN4, ARL4A, SPI1, METTL4, ZYX, NCKAP1, CTHRC1, HINT1, PSAT1, GTF2A1, SRRM1, DZIP3, CXCR3, HPS3, CHORDC1, ANKRD49, SOX12, CD37, ITM2A, ARMC1, EXTL2, HAUS6, SS18L2, TMED5, DDX3Y, WDR11, GPN3, PPP1R16A, EIF5A2, TNFAIP6, LACC1, ANTKMT, INSL5, RAB11B, ORC4, ARL6, SLC35G1, ZNF708, C10orf95, KLF16, EXOC5, RAD51AP1, TMEM160, FBXO45, CIZ1, PRKACA, GOLGA8B, PPA2, MED13, HADHB, VRK1, IFRD1, NHLRC2, FAM135A, IKZF2, PPIP5K2, MIB1, SELENOP, MDK, FEV, GDA, TFAM, TMX3, CREBZF, ZNF654, VWA1, HPGD, ZNF501, YEATS4, ETFA, CDC50A, PLVAP, RFX1, RNF139, ZDHHC17, RRAS, EMC6, ACTN4, TMEM167A, RARRES2, CEBPB, KITLG, BRD4, BICRA, SCAF1, BMAL2, GET1, SSR4, TMEM126A, FHL5, ITGB6, OTUD6B, TMEM100, ZNF136, TNFSF4, TIMP1, FANCL, ANKRD30B, C2CD5, TC2N, CTNNAL1, SCARF2, DPY19L3, PLS1, FBXO28, NRGN, TRAPPC5, KLHL27, IMPA1, AGPAT5, PRR7, EPN1, CIMAP1B, RAD54B, EFNA2, ZNF628, NUF2, USP16, SLC16A7, PFDN4, IFNG, ZNF277, NPHP3, ELMOD2, MMUT, TARBP1, CRYZ, PRAF2, CD109, SLCO1B3, ATP5MF, DENR, METTL14, PYY, FBXO22, VPS13A, POU2F2, FASTKD2, CCNE2, CYP2S1, KIAA1586, FOXA2, AZIN1, RCN3, CEBPD, METTL17, CHUK, KDELR1, NSRP1, HSPA13, ABHD14A, MRPL4, ZNF260, THAP6, GCA, TSPAN8, SIVA1, ALDH9A1, FAABTP, ZFPL1, ERI2, ELP2, ZNF627, BTF3L4, IL6ST, PEMT, UBE2Q2, GFM1, NDUFB10, WAS, LRRC4B, ESCO1, IFITM2, PPDPF, BORCS7, TRAPPC6B, FAAP20, TPSB2, HSPB1, PHTF2, OXR1, YBX2, GSKIP, HLA-DQA2, TMEM70, ETNK1, JUND, SHLD2, GPS2, TPBGL, PARPBP, ZNF92, ZNF420, XKR9, PHGR1, ABCE1, ZFY, SLC7A11, CCL21, ABHD17A, SNAPC1, RCBTB2, SLC39A4, NBN, LYSMD3, AMD1, PPP2R3C, TTC14, CDK2AP2, KBTBD6, NDUFS8, TXNDC17, TMEM181
Column: gi-2019-17-3-e32-supple5.xlsx-DEG_X36165160_2nd-Unnamed_0
Caption: among the downregulated DEGs in P2, 664 of 839 genes (approximately 80%) (Fig. 3, **Supplementary Table 5**)  Differentially expressed genes from sample 4

Genes (519): C2CD4D, VGF, SYN1, MFSD8, RAVER1, TSPAN31, NACA2, SERTAD1, PABPC3, SMG1, RPS29, CPLX1, HACL2, SFT2D1, TMEM267, SPIN4, PEX11B, FOXA2, TMEM60, TMED9, NXT2, ITPA, ANKRD9, PRR12, EEF1E1, CIAPIN1, GSTA4, SURF1, CDC42EP1, HOXA9, COMTD1, GPN3, UQCRQ, HADHB, RPL39, PEX2, NDUFA3, CACFD1, BICRA, TIMM17A, TSLIG3B, SSR4, HSPE1, UBALD1, RAB32, COPS9, LMBR1L, PNPLA2, ZNF700, RPS18, PPP2CB, RPA3, HBA2, SMAD6, HSPB1, CEP44, SELENOK, GALNT7, MCTS1, RPS12, UQCRHL, CNIH1, RNF208, PLS3, G2E3, S100A4, FKBP2, SNX11, TMEM62, METTL4, COQ3, UBE2S, PHF6, SNX17, FCHO2, TNFRSF10B, ESD, MRPL50, HARS2, TMX3, VCPKMT, ZNF559, BTF3L4, ATP5F1E, MZT1, ADCY6, MTX3, RBX1, CFD, IFI27L1, LY75, APOBEC3C, TTC32, TMEM126A, CDK4, EXOSC7, B3GNT7, AREG, TRIM56, LRRC36, ZC3H13, PLGRKT, ZNF503, GSTO1, MMADHC, SRRM1, TMEM167A, LRRC26, CKS2, YIPF4, RPL17, MRPL13, CCDC51, CPOX, RCHY1, SPATC1L, OIP5, LGALS1, ABHD16A, CDK1, PFN1, PRDX1, TMEM64, NUP85, GOLGA8B, YBX2, ANAPC11, CACNA1A, RSRP1, ACAD8, GLYCTK, FAM91A1, TMEM181, LMTK3, SNX16, NDUFA2, CCNE2, OSTC, ANKHD1, MT2A, RPL31, RGPD4, GLS, GSKIP, BBLN, MIEF2, LRRC31, BSCL2, PDF, CBX4, POLR2I, HCFC1R1, F8A1, DCPH1, SELENOP, ATP5F1D, SCAF1, GLMN, MRPL33, RFX1, ZC3H12C, SLC35A2, ZNF580, LYSET, NSRP1, ITGAE, C9orf72, RPS10, RAB11B, NEDD8, HIC1, TGFBR1, ABHD17B, MFAP3, RASSF1, RAD51AP1, COA7, SDHD, PBK, ANKRD36C, NICN1, CD164, ACADS, TRIB3, UQCRH, NDUFA9, CTSS, KANSL2, ZNF579, CKMT1B, SETSIP, LUC7L2, FBRSL1, RBM25, MIS12, CCZ1, CHCHD10, ANKRD46, ZBTB41, DNA2, ZNF358, MTHFD2, COX7A2L, MDH1, SYPL1, NDUFB6, CREB3L1, MSI1, YPEL3, NFIC, TPSAB1, TMEM258, SIVA1, ANO5, PIWIL4, CTU1, PTMS, OAZ1, CMTM4, EFNA1, ACOT1, UNC50, HMGN4, SLC39A4, ATP6V0B, DYNLT1, SS18L2, KLF2, NIPSNAP3A, TMEM160, CAPN13, BTNL8, ZNF296, MRPL52, MIGA2, CD3E, KGD4, YAP1, TRIAP1, PSMA2, HMGCS1, CDC50A, HSPB6, PPIE, TFRC, SPPL2A, TRAPPC5, ARL6IP6, OXR1, DDO, TNFAIP6, ALG5, CRTC1, ZNF736, CYB561D2, RPL37A, IDUA, TM2D3, ZFHX3, RNF14, SELENOF, MTCP1, PGBD2, STARD4, CDKN2A, RPS7, JUND, INAFM1, ANKRD12, CGRRF1, PHLDA2, GOLGA8A, C10orf95, PCGF6, CCDC85B, MAD2L1, RBM45, H2AZ1, LACTB2, NARS2, COPS5, GCA, GRAMD1C, CCL20, CITED4, ITM2A, CITED2, SUCLA2, PABPN1, ABHD17A, DCTN5, LEFTY2, S100A6, ESPN, ATXN2, ATP6V0C, NR2C2AP, PCSK1N, CEBPD, CLDN3, UBC, RPS14, IER5L, ABCB10, CETN3, OGFOD2, CYB5R4, PGK1, SOD3, NICOL1, SCO2, RANBP6, LIAT1, SEC61B, RPS27A, FNDC10, TTC5, GIN1, PPP1R14A, NTHL1, NDUFB2, NDUFA1, FASTKD1, RPSA2, TMEM208, RPAIN, FAM221A, TXNDC17, SDF2, CHCHD1, NEXN, CTHRC1, TARBP1, OR2A7, COX16, TBC1D8B, TMEM68, NDFIP2, RIPOR3, SMAD5, FBXL6, MMP11, CLP1, ATP5MC3, AASDHPPT, USP42, COPB1, STOML1, TAF3, BRD4, POLR2G, TMBIM4, TRAPPC13, ATP5MK, C12orf57, TRAPPC4, TRIR, SSC5D, MYL6, PGAP1, PDRG1, TSPAN1, CTXN1, ELP2, IFI27, IFT80, ZNF420, RPS26, ANKRD11, TMEM14A, IMMP1L, SDE2, NME1, ZNF703, COX7C, LSM5, TAF10, SFT2D2, RCBTB1, MPHOSPH8, PRDX3, FYB1, ATN1, CALCA, UHRF2, PI3, TMX1, EFNA2, IFI6, VBP1, SEPTIN1, LYZ, NUDT12, INHBA, RAB5IF, ABHD3, IGF2, GMFB, PSMD10, SOX12, MAD2L1BP, CTAGE4, DDOST, ACTR6, EIF5B, RNF139, GOLT1B, SMIM30, EXTL2, SRD5A1, ETNK1, MISO1, CXCL10, SCOC, PLEKHG4, COXFA4, ZNF799, ZFPM1, CXCL6, ATP6AP2, RARRES1, PPDPF, MDK, METTL17, ZG16B, ZFYVE27, CNFN, SLC38A2, HINT1, CLEC2D, VMA22, ATPSCKMT, MUC3A, AGR3, URAD, NUDT3, TMED1, ATAD3B, NRGN, SAFB2, ADAT3, TRIM23, ATP5MC1, IFT52, ZNF865, REP15, UHMK1, ZBTB7A, UBE2E1, TPGS1, RPL22L1, CHCHD2, GTF2H3, COMMD8, PPA2, SDHC, SCPEP1, ARL16, SOX18, PRKACA, RPS17, IGIP, WDR90, IRF2BP1, ADH5, NPW, NFIX, RAMP3, ZMYM5, TGFB1, S100P, TMEM9, NAT9, RFC3, FANCL, ZNF787, ZNF136, GET1, RPL28, INSIG2, CROT, PLA2G12B, FN3K, MRPS23, ETFA, SKIC8, MTFP1, DPY19L4, LAMTOR4, USB1, CD46, METTL25, ALG10B, WDR11, HOXA3, PHGR1, ANKRD36, MIB1, CEBPB, PMF1, COX7A2, DCXR, MTMR6, DPH6, CALM2, CMIP, ARHGAP19, SAMD13, PCMTD2, ZNF558, SNRPE, DNAJB14, SF3A2, UBALD2, PFDN4, ANXA1, MAP1B, POU2F2, GRIN2D
Column: gi-2019-17-3-e32-supple2.xlsx-DEG_X36113789_2nd-Unnamed_0
Caption: number of DEGs (fold change over two) between the MGISEQ-2000 and HiSeq 4000 platforms (**Supplementary Tables 1**)  Differentially expressed genes from sample 1

Genes (582): BAK1, FTH1, ZNF891, KLF2, PPTC7, HBA2, PRR36, SCN7A, ACAD11, TIA1, KITLG, SPI1, MIB1, ALG10B, F8A1, IRF2BP1, ZNF503, NNMT, STOML1, DYNLT1, TARBP1, EPN1, BLTP1, SYNE1, SEC16B, TRIR, PIGN, PIGG, TWIST2, RRN3, PDRG1, NBEAL1, CD53, TMEM258, RNF208, SPIN4, EMP1, SCAF1, TAF10, CREBZF, VMA22, ZNF571, CD164, FAM241B, CFD, DPH2, ATP13A3, NDFIP2, SERTAD1, HSPB1, FAM76B, POLR2I, ZNF414, HEMK1, ESF1, FANCL, GPN3, GTF2H4, FAAP20, EIF4H, UBALD1, DEF8, STARD4, MDK, HACL2, SIVA1, RPL17, ORMDL3, AAR2, C1orf35, LIMK2, EXOSC7, METTL17, ATP5F1D, HOXC4, ETNK1, COXFA4, NUDT12, MIEF2, LRRC4B, RAMP3, COL5A2, EXTL2, BICRA, SOX15, RCBTB2, HCFC1R1, FES, NTMT1, HAND1, SEMA4F, LIFR, DNAH1, PRDX3, ZNF529, GALNT7, RAB11B, ARHGEF19, TSHZ2, TMSB15B, PSMA3, EPCAM, RPS15, NFKBIZ, RBFOX3, MYSM1, TTBK2, RIPOR3, MRPL33, MAD2L1BP, ELP2, STAB1, FAM199X, SLC40A1, RPS18, MIF, MDH1, ZNF345, TGFBR1, MTHFR, YRDC, ENDOV, TMEM160, ITPR3, SELENOP, MZT1, HBP1, CIAPIN1, RAB32, CGRRF1, RPS28, NBPF12, TXNRD3, RPS17, S100A6, SLC37A4, PIGO, IGF2, USB1, PABPC3, POU2F2, IER5L, LMBR1L, IREB2, ZNF736, HYDIN, KHNYN, PGAP1, PEX11B, PSMA2, TTC5, CEACAM5, ZDHHC17, RAB5IF, ENGASE, ATP5F1E, NFIX, MED21, ZC3HAV1L, JUNB, PPDPF, SNX17, MACF1, EIF4EBP1, TNFRSF10B, SLC11A2, GATM, UBC, NDUFB6, ETFA, INHBA, ATP10D, NFIA, UQCRH, TMEM185A, IGSF9B, TCF7L1, COQ3, CDK4, CYBA, C1QTNF4, COX16, ERN1, RPS14, COPS9, SKIC8, NDUFA2, ATPSCKMT, CCNB1IP1, FBXO22, POLR2G, EVA1B, SELENOM, SSR4, NSRP1, PLA2G15, NAT9, PHKG1, SEC61B, PNPLA2, CACFD1, ACADS, H2AZ1, TMED9, SOCS7, TMEM181, SEC31B, LONRF2, CHCHD10, RPS27A, ZNF75D, SELENOK, NSF, PFN1, RAVER1, COG4, HMCN1, TIMM17A, APBB3, MZT2B, COMTD1, INTU, ATP1B2, ATP6AP2, H2AX, NPIPB5, SLC2A13, NEU3, S100A4, WDCP, PLP1, ZNF865, CEACAM6, CLIP4, TRAPPC4, UHRF2, SCPEP1, TRIM22, CEBPB, TRIAP1, POLR1H, PMF1, CDKN1C, RPS26, NUP85, TFRC, ALS2CL, RNF215, ARL16, NLRC5, NICN1, ECT2, PPP1R14A, SLC67A2, CITED4, ANKRD46, RAB3A, NR2C2AP, CACNA1A, CETN3, CTXN1, IPO11, HES4, FYB1, LNPEP, NFIC, SFT2D2, ADH5, BRD4, AJM1, KLHL28, UNC50, ARL10, CDC50A, NDUFS6, FOXRED1, TMEM267, CRADD, ADCY6, GEMIN2, HOXA9, TBC1D2B, TRIM66, LAMTOR4, CROT, NDUFA3, DGKH, NPY, ABCA1, CYB561A3, PSMD10, ATP6V0C, RPL39, GLS, TMEM14A, NRGN, ZMYM5, LONRF3, ACAD8, NHLRC2, BCL11A, YPEL3, COX7C, ABHD16A, CALCB, TTC32, EPHA3, HSPE1, ZNF772, HINFP, SCO2, ANAPC11, HEATR5A, CEBPD, BMI1, ZNF703, UHMK1, COX7A2, CEP44, DPY19L4, ABCC5, COQ8B, MFAP3, POLG, ABCB10, CMTM4, APH1A, C21orf91, CD46, HINT1, KLHL21, ZBTB7A, TMEM100, HIC1, ZNF718, PABPN1, FAM91A1, RASSF1, VPS13A, PGK1, TMEM126A, RNF126, CLP1, WDFY3, BTAF1, SCRG1, CMIP, TMEM208, UBR4, SMIM30, RFX1, RPL28, EIF5B, OXR1, STK36, IMMP1L, TPGS1, ARL6, RORA, COA7, RPSA2, ZNF404, SDHD, SLC39A4, ACCS, CRISPLD1, OLFM4, CCDC85B, MISO1, CTNND1, ZNF844, VPS16, NARS2, TRIM23, ZBTB41, TMEM9, SNX11, SGSM3, PIGR, HMGCS1, AKT1S1, LDOC1, UBALD2, ARL6IP6, RPL37A, SLC25A25, SOX12, ADCY7, FLCN, CKS2, MIGA2, FCHO2, LDLRAD2, C1QL1, ZSCAN23, NDUFA1, STIMATE, SDE2, SLC25A20, OGFOD2, TMEM167A, VPS13B, SOX18, TMX3, LIAT1, TENM1, TPSAB1, SMG1, TMEM62, SLC26A6, NME1, PGBD2, PFKFB2, ZNF580, REX1BD, NDUFB2, WDR90, TAC1, AASDHPPT, EDIL3, SCRN2, FLNB, WDR11, RCHY1, ATP6V0B, ESYT3, PLS3, CMC2, CHMP3, SNRPE, LRFN1, C9orf72, SF3A2, CBX4, ABHD17A, HARS2, TSPAN9, PANK3, SPRY2, IFI27, SYN1, GMFB, ARHGAP19, WDR27, PPA2, TGFB1, BIRC6, AMY2B, RBX1, TM2D3, HSPB6, MICU3, PABPC1, EED, FBN1, FHIP1B, CASQ2, MDN1, CIRSR, HLA-F, P2RY11, GSTO1, SIRT4, SEPTIN1, PRRT1, XRN1, ANKRD11, ZNF579, C12orf57, TEP1, BSCL2, PCNX1, ZFPM1, YAP1, LUC7L2, NDUFA9, UQCRQ, UBE2S, ABCC10, FSD1L, PUS1, YIPF4, GOLT1B, RPS29, SELE, JUND, TLNRD1, DMXL1, BBLN, GALR2, DHX35, SYPL1, ITM2A, TMEM63A, ZNF627, SOD3, ABCA10, ACBD5, PLEKHG4, INAFM1, HOXA3, ZNF358, TUBGCP6, CDC42SE1, PTMS, WDR83OS, KLHDC8B, MRPL52, SMAD5, ZNF235, OSTC, DDOST, ITIH4, CHML, MYL6, GSTM2, ABHD3, TRPC1, RPS7, NUDT3, PCSK1N, SDF2, SNX16, BORCS7, PHF6, LYZ, LRP4, ACOT1, CDC42EP1, STK11IP, TRIM56, CITED2, KGD4, ZC3H13, MAPK14, PRR12, GTF2H3, RNF112, LGALS1, UVSSA, TMED1, SDR42E1, GOLGA8B, GOLGA8A, ZNF787, FOXO6, STARD9, CYB5R4, MZT2A, FASTKD4, C1orf216, MMP24OS, TAF3, ITPA, PAN2, ELAVL3, TSPOAP1, CPLX1, UQCRHL, MRPS23, COMMD8, NHSL2, ACTR6, GJA1, RCBTB1, TRAPPC5, RPL31, TNFAIP6, RSRP1, POLR2M, ANKHD1, NUP210, RPS12, OAZ1, GASK1A, RYR3, WRN, PLSCR4, SCOC, MFSD8, TGFBR3L, PRDX1
Column: gi-2019-17-3-e32-supple4.xlsx-DEG_X35962445_2nd-Unnamed_0
Caption: a small number of DEGs (fold change over two) between the MGISEQ-2000 and HiSeq **4**  Differentially expressed genes from sample 3

Paper: PMC6808641
